Paper: PMC12919636
Source: Rummagene, which extracts columns of genes from supplementary tables. Genes are given as human symbols even where the study used another organism, and not in the table's order.

Column: v1.xml-Table_3-Cytokine
Genes (8): IL10, IL13, IL2, IL3, IL4, IL5, IL6, VEGFA
